Paper: PMC5834782
Gene lists read by software from the paper's tables and supplementary files (Rummagene). Names were converted to human gene symbols, whatever the organism studied; row order is not kept.

Column: CAS-109-832-s009.xlsx-Table_S1-Unnamed_2
Caption: on those related to apoptosis‐ and cell‐cycle‐related proteins (detailed proteins are listed in Tables **[Link]**)  Click here for additional data file
Genes (518): A2ML1, AARS1, ABHD12, ACOT9, ACSL1, ACSL4, ACTB, ACTBL2, ADAR, ADGB, AGK, AHSA1, AKAP8, ALDH3A1, AMY1A, ANGEL2, ANP32B, ANXA1, ANXA11, ANXA2, AP3M1, AP3S1, APOBEC3C, ARFGAP1, ARG1, ARHGAP9, ARHGEF2, ARHGEF39, ARPC4, ATAD3A, ATAD3B, ATP5F1A, ATXN2L, AURKA, AVEN, AZU1, BABAM2, BAG4, BCKDHA, BCLAF1, BCLAF3, BMI1, BMP2K, BPIFA2, BPIFB2, BUB3, BZW1, BZW2, C1orf167, C1orf35, C6orf58, CA6, CALML3, CALML5, CAND1, CAPG, CAPN1, CAPRIN1, CARM1, CARNMT1, CBFB, CCDC171, CCDC47, CCT3, CCT4, CCT6A, CCT8, CDC20, CDC42, CDC42EP1, CDC5L, CDK11A, CDKN2AIP, CEACAM8, CEMIP2, CETN3, CFAP20, CHMP5, CHTOP, CITED2, CNN2, CNOT4, CPNE2, CPSF2, CPSF7, CRNN, CRTAP, CSE1L, CSNK1D, CSNK2A1, CST4, CSTA, CSTB, CTNND1, CTPS1, CTSC, CTSG, CTTN, CWC22, CYBC1, DBR1, DDX21, DDX5, DDX56, DGCR8, DHCR24, DHPS, DHX15, DHX30, DHX36, DHX38, DHX57, DLD, DNAJC30, DNM2, DOCK2, DRG1, DSG1, DSG3, DSP, DUSP11, DYNC2I1, EBP, EEF1A1, EIF4G2, ELANE, ELAVL1, EPB41L5, ERBIN, ESF1, ETFB, EVPL, EXOSC1, EXOSC4, FABP5, FAHD1, FAM120A, FAM120C, FAM168A, FAM86B2, FARSA, FKBP8, FTSJ3, FUBP1, FUBP3, FXR1, G3BP1, G3BP2, GADD45GIP1, GALK1, GALNT3, GANAB, GAPDH, GBP6, GCDH, GLRX3, GLYR1, GNL3L, GPD2, GPNMB, GPX8, GSK3B, GSTP1, H1-1, H1-10, H1-3, H1-4, H2AC12, H2AZ1, H2BC12, H3C1, H4C1, HADHB, HBB, HDAC3, HERC5, HK1, HKDC1, HLTF, HNRNPA1, HNRNPA3, HNRNPAB, HNRNPD, HNRNPH2, HNRNPH3, HNRNPL, HNRNPM, HNRNPR, HSD17B11, HSPA1L, HSPA4, HSPA8, HSPB1, HSPD1, IGF2BP2, ILF3, IMP3, IMPDH2, INF2, INTS6, IPO7, IPO9, IQSEC1, JCHAIN, JUP, KANK2, KDM1A, KHDRBS1, KHSRP, KIRREL1, KLF4, KPLCE, KPNB1, KPRP, KRAS, KRT13, KRT15, KRT17, KRT19, KRT4, KRT6B, KRT6C, KRT7, KRT78, KRT79, KRT8, KRT80, LAMB3, LARP4, LARP4B, LARP7, LDHAL6B, LETMD1, LMNA, LPGAT1, LRP10, LSG1, LSM11, LSM12, LSM14A, LSM14B, LTF, LYZ, MACROH2A1, MAGED2, MAP7, MAP7D1, MATR3, MCCC2, MCM3, MCRIP2, MICAL3, MMS19, MMS22L, MPHOSPH10, MPHOSPH6, MPLKIP, MPO, MPP1, MRPL18, MRPL28, MRPS7, MRPS9, MT-ATP6, MTREX, MTX1, MUC5B, MUC7, MYBBP1A, MYH9, MYO1F, NAMPT, NDUFA10, NDUFA9, NDUFAF4, NDUFB10, NDUFS2, NIPSNAP1, NOB1, NOC3L, NOL6, NOM1, NOP14, NOP16, NOP2, NOP56, NOP58, NOP9, NPM1, NUCLEOLIN, NUMB, NUP160, NUP42, NXF1, OAS3, OASL, OLA1, ORC4, ORC5, OTX1, PABPC1L, PAK6, PARK7, PAWR, PBXIP1, PCBP1, PCBP2, PCED1B, PELO, PES1, PEX11B, PGK1, PHC2, PIGR, PIP, PKM, PKP1, PKP3, PKP4, PLEKHA6, PLIN3, PLS3, PML, PNPLA6, POLDIP3, POP1, PPL, PPM1G, PPP1R13L, PPP2R2B, PRAMEF25, PRDX2, PRDX4, PRMT1, PRNP, PRPF4, PRPS1, PRRC2C, PSMB2, PSMC1, PSMC5, PSMD5, PSME2, PTCD3, PTPN12, PTRH1, PXMP2, RAB13, RAB2A, RAB34, RAC1, RAC2, RALY, RAN, RAP1B, RAP2C, RBBP5, RBFOX2, RBM12B, RBM14, RBM15, RBM17, RBM25, RBM27, RBM28, RBM4, RBM47, RBM6, RBM8A, RBMS1, RBMS2, RBMXL1, RCL1, RCN1, RDH13, RHOD, RHOG, RIBC2, RIOK2, RNMT, RO60, RPL11, RPL12, RPL13, RPL22, RPL23A, RPL27A, RPL28, RPL29, RPL3, RPL32, RPL4, RPL6, RPRD2, RPS10, RPS11, RPS16, RPS18, RPS2, RPS25, RPS3, RPS4X, RPS6, RRP1B, RRP36, RRS1, RSL1D1, RTL1, RTRAF, RUNX1, RUVBL1, S100A11, S100A14, S100A7, S100A8, S100A9, SACK1A, SAFB, SAFB2, SAMHD1, SART1, SAV1, SEC24B, SEPTIN11, SERBP1, SERPINB1, SERPINB12, SERPINB3, SET, SF1, SF3A1, SF3B3, SFPQ, SGPL1, SIRT7, SLC25A10, SLC25A13, SLC25A24, SLC25A4, SLC2A1, SLTM, SMARCA5, SNRNP70, SNRPC, SPATS2L, SPEN, SPRR3, SPTBN2, SQSTM1, SRGAP2C, SRI, SRP54, SRPK2, STOML2, STRBP, SYNCRIP, TAF15, TASOR, TCP1, TENT2, TGM3, THRAP3, TIAL1, TIMM23, TMCO1, TMEM43, TMPO, TNIP3, TP53RK, TPP1, TRA2B, TRIR, TRMT1, TSLIG3B, TST, TUBA1A, TUBA1C, TUBA4B, TUBAL3, TUBB, TUBB3, TUBB4A, TUBB4B, TUBB6, TUFM, TXN, UBAP2, UBAP2L, UBE3C, UGDH, UPF3B, USP43, USP7, UTP14A, UTP15, UTP4, VAMP7, VDAC2, VIM, VPS4A, WDR18, WDR33, WDR46, WTAP, XIRP1, XPO1, XRCC6, XRN2, YIF1A, YTHDC1, YWHAG, ZC3H4, ZG16B, ZIC2, ZNF207, ZNF281, ZNF326, ZNF580
